Paper: PMC8302406
Source: Rummagene, which extracts columns of genes from supplementary tables. Genes are given as human symbols even where the study used another organism, and not in the table's order.

Column: VMI2021-8708023.nxml--Gene
Caption: kinase with approximately 5%. The protein data found in the study are described in **Table 1**  Peptides identified in the tear of healthy catsAPLNRCA2ALBPYGMPGK1WDR1LTFC1QTNF7LOC100533977Not describedCDK5RAP3PIGRTRY50791.1LOC101098498KRT77WEE1
Genes (12): ALB, APLNR, C1QTNF7, CA2, CDK5RAP3, KRT77, LTF, PGK1, PIGR, PYGM, WDR1, WEE1
